Source: Rummagene, which extracts columns of genes from supplementary tables. Genes are given as human symbols even where the study used another organism, and not in the table's order.

Genes (21): TNFSF10, CXCL9, CCL27, CXCL10, IL13, IL17A, IL5, IL10, KITLG, IL6, IL2, IL4, IL7, CCL2, HGF, CCL5, MIF, CCL7, IL9, IL18, VEGFA
Column: DataSheet_1.docx-1-Abbreviation
Caption: subsequent MR analyses. The details of GWAS and the included SNPs are displayed in **Supplementary Table 1**  Click here for additional data file

Genes (16): CCL2, IL5, CXCL9, CXCL10, TNFSF10, VEGFA, IL18, IL7, IL10, HGF, IL17A, CCL27, KITLG, IL13, CCL5, MIF
Column: DataSheet_1.docx-4-Cytokines_Growth_factors
Caption: subsequent MR analyses. The details of GWAS and the included SNPs are displayed in **Supplementary Table 1**  Click here for additional data file

Paper: PMC10750389
